Source: Rummagene, which extracts columns of genes from supplementary tables. Genes are given as human symbols even where the study used another organism, and not in the table's order.

Genes (5): GRK2, GRK3, GRK4, GRK5, GRK6
Column: mmc1.pdf-0-Gene

Paper: PMC11773488
